Gene lists read by software from the paper's tables and supplementary files (Rummagene). Names were converted to human gene symbols, whatever the organism studied; row order is not kept.

Genes (39): AKR1D1 ANO3 ASPNAT CASKIN1 CRYGN CTCFL CYP2B6 CYP4Z1 DLK1 ELMOD1 FABP6 FCN3 FGF14 FXYD3 GLP1R GPLD1 GPM6A HACD1 HECW1 HMGA2 HOXD4 HS3ST6 IGSF5 KCNH2 LCN15 LYPD1 PASD1 PCDHB8 PCSK1 PLXNA4 PNMA3 PTGES3L RXFP4 SLC22A8 SLC7A10 SOX14 TFAP2E TTC36 UPP2
Column: 41598_2022_13013_MOESM7_ESM.xlsx-Sheet1-Tags
Caption: > 0.995 and designated them immune-related lncRNAs. We identified 151 immune-related lncRNAs (Supplementary Table **2**)  Supplementary Table 2

Genes (382): ACP3 ADAMTS14 ADGRB2 ADGRG5 ADRB1 AIM2 AKR1D1 AKR1E2 ALDH3B2 ALKAL2 ALOX15B AMBN AMZ1 ANGPTL7 ANKRD22 ANKRD62 ANO2 ANO3 ARHGAP40 ASPNAT ATP6V1B1 B3GNT7 BDNF C10orf90 C1GALT1C1L CACNG4 CADPS CALCA CAPN14 CAPSL CASKIN1 CBLN2 CCBE1 CCDC144A CCDC60 CCL13 CCL19 CCL25 CD1B CD79A CDH10 CDH12 CDH16 CEACAM20 CEACAM5 CEACAM7 CHD5 CHODL CHRNA3 CHST1 CKMT2 CLEC17A CLEC1B CLEC4G CLEC4M CLEC9A CLIC3 CLIC6 CLPSL2 CLVS2 CNTN1 CNTN6 COCH COL28A1 COL2A1 COLEC10 COLGALT2 COX8C COXFA4L3 CPA6 CPNE4 CRB1 CRISP3 CRLF2 CRYBA4 CRYGN CT47B1 CTCFL CTSV CYP11B2 CYP19A1 CYP1A1 CYP2A7 CYP2B6 CYP2C19 CYP2W1 CYP39A1 CYP4Z1 DACT2 DCC DDX43 DEFB132 DKK1 DLGAP1 DLK1 DLX5 DNAH3 DUOX2 DYDC1 DZIP1L EDAR EDN3 EFNA5 ELMOD1 EPHA10 EPHA6 EPHB3 ERICH4 ERVW-1 FABP6 FABP7 FAM163B FBLL1 FBLN1 FCN3 FCRL1 FCRL5 FCRLA FGF14 FGF2 FGF4 FIBIN FKBP10 FLT3 FNDC10 FNDC5 FOXD1 FOXE1 FRMD7 FXYD3 FZD2 G6PC2 GABRG2 GALNT8 GDF2 GFPT2 GLP1R GNG5B GOLGA6B GPC2 GPHA2 GPLD1 GPM6A GRIN2D GSTM1 GUCA2B GXYLT2 H1-5 H2AC12 H2AC14 H2BC9 H3C7 H4C1 HACD1 HAS2 HBQ1 HCAR1 HCN1 HECW1 HES7 HMGA2 HMX2 HOXB7 HOXD10 HOXD11 HOXD4 HPSE2 HR HS3ST5 HS3ST6 HYDIN IDO1 IGFL4 IGLL5 IGSF5 IL13 IL1RAPL1 IRX3 IRX5 IRX6 ITGB8 ITIH5 JCHAIN JPH3 KBTBD12 KCNA1 KCNH2 KCNJ16 KCNN2 KHDC1 KIRREL2 KLHL35 KLK2 KLK4 KLK6 KLK7 KRT20 KRT86 LAMA1 LAMB3 LAMP5 LCN15 LCNL1 LEFTY1 LGALS14 LHB LIN28A LINGO2 LIPM LKAAEAR1 LPA LPAR3 LPO LRFN5 LRRC38 LRRN1 LYPD1 MAL MARCO MB MCCD1 MED12L METTL24 MFAP2 MMP20 MMP3 MPP2 MRGPRF MSMB MT1A MT1F MT1M MUC6 MUCL3 MYADML2 MYCN MYL3 MZB1 NAALADL1 NAT16 NHERF4 NKAIN1 NKX2-2 NKX3-2 NLRP14 NLRP7 NOL4 NPTX2 NPTXR NRG3 NSUN7 NT5DC2 NTS OLFM4 OPRPN OR51E2 OR52E8 OVOL1 P2RX2 PADI1 PAGE1 PAGE2 PAGE5 PASD1 PCDH20 PCDHA6 PCDHB3 PCDHB8 PCSK1 PCYT1B PDCD1 PDZRN3 PEG3 PITX2 PKD2L1 PLA2G2D PLD5 PLEKHG4 PLXNA4 PNMA3 PNMA5 POF1B PPFIA4 PPP1R1B PPP1R36 PRAC2 PRAMEF15 PRDM16 PRELID3A PRH2 PRIMA1 PRSS21 PTGES3L PTPRT PTX3 PYGO1 RADIL RAMACL RASGEF1C RBP2 REG1B RFPL2 RGS13 RGS20 RIMS2 RIPPLY3 RND2 ROR2 RPRML RS1 RSPO4 RTBDN RUFY4 RXFP4 S100A14 S100A2 S100B SACK1A SALL4 SCUBE2 SEC14L6 SERPINA12 SERPINE2 SERTM2 SEZ6 SGCZ SHC4 SIX2 SLC13A2 SLC17A8 SLC18A1 SLC1A5 SLC22A17 SLC22A8 SLC34A3 SLC5A5 SLC6A7 SLC7A10 SLC7A11 SLC9A4 SMIM2 SOX11 SOX14 SPACA7 SPATA31C2 SPATS1 SPINK4 ST8SIA3 STK32B SULT2B1 SV2A SYT14 TCEAL2 TCEAL5 TFAP2E TLR10 TMEM179 TNFRSF17 TPSAB1 TPSB2 TRPM6 TTC36 TTYH1 TWIST2 UCHL1 UCN2 UPP2 VANGL2 VAX2 VSIG1 WNT6 XKR4 ZCCHC12 ZFR2 ZIM2 ZNF280B ZNF334 ZNF488 ZNF556 ZNF560 ZNF735 ZNF98
Column: 41598_2022_13013_MOESM6_ESM.xlsx-Sheet1-Tags
Caption: Motivated by GSEA, we mapped the genes in each immune-related pathway (Supplementary Table **1**)  Supplementary Table 1

Genes (16): ACVR1B ADIPOQ AZGP1 BMP1 C3 C5AR1 CD3D CD79A HAMP HLA-A IFNA10 IFNAR2 IL10RA IL11 TNFRSF10B TNFRSF11B
Column: 41598_2022_13013_MOESM8_ESM.xlsx-Sheet1-Genes
Caption: N represents the number of all marker mRNAs, which is 2025. When k < **3**  Supplementary Table 3

Genes (16): ACVR1C ADM B2M BMP10 C5 CCR1 CD3E CD79B HLA-B IFNA13 IFNGR1 IL10RB IL12A PI3 TNFRSF10C TNFSF10
Column: 41598_2022_13013_MOESM8_ESM.xlsx-Sheet1-Unnamed_3
Caption: N represents the number of all marker mRNAs, which is 2025. When k < **3**  Supplementary Table 3

Genes (15): ACVR2A ADM2 BMP15 CALR CAMP CCR10 CD3G HLA-C IFNA14 IFNGR2 IL11RA IL12B LYN TNFRSF10D TNFSF11
Column: 41598_2022_13013_MOESM8_ESM.xlsx-Sheet1-Unnamed_4
Caption: N represents the number of all marker mRNAs, which is 2025. When k < **3**  Supplementary Table 3

Genes (15): ACVR2B AGRP BMP2 CANX CCL1 CCR3 CD247 HLA-E IFNA16 IL12RB1 IL13 PPBP SYK TNFRSF11A TNFSF12
Column: 41598_2022_13013_MOESM8_ESM.xlsx-Sheet1-Unnamed_5
Caption: N represents the number of all marker mRNAs, which is 2025. When k < **3**  Supplementary Table 3

Genes (15): ACVRL1 AGT BMP3 BTK CCL11 CCR4 CD1A CD4 HLA-G IFNA17 IL12RB2 IL15 REG3G TNFRSF12A TNFSF13
Column: 41598_2022_13013_MOESM8_ESM.xlsx-Sheet1-Unnamed_6
Caption: N represents the number of all marker mRNAs, which is 2025. When k < **3**  Supplementary Table 3

Genes (16): ADCYAP1R1 AMBN AMHR2 BLNK BMP4 CCL13 CCR5 CD1B CD8A CXCL14 IFNA2 IL13RA1 IL16 KIR3DL1 TNFRSF13B TNFSF13B
Column: 41598_2022_13013_MOESM8_ESM.xlsx-Sheet1-Unnamed_7
Caption: N represents the number of all marker mRNAs, which is 2025. When k < **3**  Supplementary Table 3

Genes (16): ADIPOR1 AMELX BMP5 BMPR1A CCL14 CCR6 CD1C CD8B CXCL16 IFNA21 IL13RA2 IL17A KIR3DL2 TNFRSF13C TNFSF14 VAV3
Column: 41598_2022_13013_MOESM8_ESM.xlsx-Sheet1-Unnamed_8
Caption: N represents the number of all marker mRNAs, which is 2025. When k < **3**  Supplementary Table 3

Genes (16): ADIPOR2 AMH BMP6 BMPR1B CCL15 CCR7 CD1D IFNA4 IL15RA IL17B KIR2DL1 PTPRC SLPI TNFRSF14 TNFSF15 VAV1
Column: 41598_2022_13013_MOESM8_ESM.xlsx-Sheet1-Unnamed_9
Caption: N represents the number of all marker mRNAs, which is 2025. When k < **3**  Supplementary Table 3

Genes (16): ADRB1 ANGPTL5 BMP7 BMPR2 CCL16 CCR8 CD1E CXCL10 IFNA5 IL17C IL17RA KIR2DL3 LCK TNFRSF17 TNFSF18 VAV2
Column: 41598_2022_13013_MOESM8_ESM.xlsx-Sheet1-Unnamed_10
Caption: N represents the number of all marker mRNAs, which is 2025. When k < **3**  Supplementary Table 3

Genes (16): ADRB2 ANGPTL7 BMP8A CCL17 CCR9 CD4 CXCL9 FYN IFNA6 IL17D IL17RB KIR2DL4 RAC1 TGFBR1 TNFRSF18 TNFSF4
Column: 41598_2022_13013_MOESM8_ESM.xlsx-Sheet1-Unnamed_11
Caption: N represents the number of all marker mRNAs, which is 2025. When k < **3**  Supplementary Table 3

Genes (16): AGTR1 APLN BMP8B CCL18 CCRL2 CD8A CXCL5 IFNA7 IL17F IL17RC KLRC1 RAC2 TGFBR2 TNFRSF19 TNFSF8 ZAP70
Column: 41598_2022_13013_MOESM8_ESM.xlsx-Sheet1-Unnamed_12
Caption: N represents the number of all marker mRNAs, which is 2025. When k < **3**  Supplementary Table 3

Genes (16): AGTR2 AREG CCL19 CD8B CMKLR1 CXCL11 GDF1 IFNA8 IL17RD IL18 KLRC2 LCP2 RAC3 TGFBR3 TNFRSF1A TNFSF9
Column: 41598_2022_13013_MOESM8_ESM.xlsx-Sheet1-Unnamed_13
Caption: N represents the number of all marker mRNAs, which is 2025. When k < **3**  Supplementary Table 3

Genes (14): AMHR2 ARTN CCL2 CD74 CX3CR1 CXCL6 GDF10 IFNB1 IL17RE IL19 KLRC3 LAT PPP3CA TNFRSF1B
Column: 41598_2022_13013_MOESM8_ESM.xlsx-Sheet1-Unnamed_14
Caption: N represents the number of all marker mRNAs, which is 2025. When k < **3**  Supplementary Table 3

Genes (14): ANGPT1 AVP CCL20 CREB1 CXCL1 CXCR3 GDF11 IFNE IL18R1 IL1A ITK KLRD1 PPP3CB TNFRSF21
Column: 41598_2022_13013_MOESM8_ESM.xlsx-Sheet1-Unnamed_15
Caption: N represents the number of all marker mRNAs, which is 2025. When k < **3**  Supplementary Table 3

Genes (14): ANGPT4 AZU1 CCL21 CTSB CXCL12 CXCR4 GDF15 IFNG IL18RAP IL1B PPP3CC PTPN6 TEC TNFRSF25
Column: 41598_2022_13013_MOESM8_ESM.xlsx-Sheet1-Unnamed_16
Caption: N represents the number of all marker mRNAs, which is 2025. When k < **3**  Supplementary Table 3

Genes (14): ANGPTL1 BDNF CCL22 CTSE CXCL13 CXCR5 GDF2 IFNK IL1R1 IL38 NCK1 PPP3R1 PTPN11 TNFRSF4
Column: 41598_2022_13013_MOESM8_ESM.xlsx-Sheet1-Unnamed_17
Caption: N represents the number of all marker mRNAs, which is 2025. When k < **3**  Supplementary Table 3

Genes (14): ANGPTL2 BMP1 CCL23 CTSS CXCL2 CXCR6 GDF3 ICAM1 IFNW1 IL1R2 IL1RN NCK2 PPP3R2 TNFRSF6B
Column: 41598_2022_13013_MOESM8_ESM.xlsx-Sheet1-Unnamed_18
Caption: N represents the number of all marker mRNAs, which is 2025. When k < **3**  Supplementary Table 3

Genes (13): ANGPTL3 BMP10 CCL24 CHP2 CYSLTR1 FCER1G GDF5 ICAM2 IL1RAP IL2 PF4 TNFRSF8 VAV3
Column: 41598_2022_13013_MOESM8_ESM.xlsx-Sheet1-Unnamed_19
Caption: N represents the number of all marker mRNAs, which is 2025. When k < **3**  Supplementary Table 3

Genes (13): ANGPTL4 BMP15 CCL25 CYSLTR2 FCGRT GDF6 IL20 IL33R ITGAL NFAT5 TNFRSF9 VAV1 XCL1
Column: 41598_2022_13013_MOESM8_ESM.xlsx-Sheet1-Unnamed_20
Caption: N represents the number of all marker mRNAs, which is 2025. When k < **3**  Supplementary Table 3

Genes (12): ANGPTL6 BMP2 CCL26 CXCL3 EDNRA GDF7 IL21 IL36R ITGB2 NFATC1 PDIA3 VAV2
Column: 41598_2022_13013_MOESM8_ESM.xlsx-Sheet1-Unnamed_21
Caption: N represents the number of all marker mRNAs, which is 2025. When k < **3**  Supplementary Table 3

Genes (12): APLNR BMP3 CCL27 DEFB103A EDNRB GDF9 GRAP2 HFE IL20RA IL22 NFATC2 PTK2B
Column: 41598_2022_13013_MOESM8_ESM.xlsx-Sheet1-Unnamed_22
Caption: N represents the number of all marker mRNAs, which is 2025. When k < **3**  Supplementary Table 3

Genes (12): AR BMP4 CCL13 CCL28 FPR1 GDNF GRB2 HLA-A IL20RB IL23A NFATC3 VAV3
Column: 41598_2022_13013_MOESM8_ESM.xlsx-Sheet1-Unnamed_23
Caption: N represents the number of all marker mRNAs, which is 2025. When k < **3**  Supplementary Table 3

Genes (12): AVPR1A BMP5 CCL1 CCL3 FPR2 HLA-B IL21R IL24 INHA NFATC4 PAK1 VAV1
Column: 41598_2022_13013_MOESM8_ESM.xlsx-Sheet1-Unnamed_24
Caption: N represents the number of all marker mRNAs, which is 2025. When k < **3**  Supplementary Table 3

Genes (12): AVPR1B BMP6 CCL3L3 DEFB1 GPR17 HLA-C HRAS IL22RA1 IL25 INHBA PAK2 VAV2
Column: 41598_2022_13013_MOESM8_ESM.xlsx-Sheet1-Unnamed_25
Caption: N represents the number of all marker mRNAs, which is 2025. When k < **3**  Supplementary Table 3

Genes (12): AVPR2 BMP7 CCL4 CCL8 GPR32 HLA-DMA IL22RA2 IL26 INHBB KRAS PAK3 RAC1
Column: 41598_2022_13013_MOESM8_ESM.xlsx-Sheet1-Unnamed_26
Caption: N represents the number of all marker mRNAs, which is 2025. When k < **3**  Supplementary Table 3

Genes (12): BMP8A BMPR1A CCL4L1 ELANE GPR33 HLA-DMB IL23R IL27 INHBC NRAS PAK4 RAC2
Column: 41598_2022_13013_MOESM8_ESM.xlsx-Sheet1-Unnamed_27
Caption: N represents the number of all marker mRNAs, which is 2025. When k < **3**  Supplementary Table 3

Genes (12): BMP8B BMPR1B CCL5 DEFB103B FOS HLA-DOA IL27RA IL3 INHBE LTB4R PAK6 RAC3
Column: 41598_2022_13013_MOESM8_ESM.xlsx-Sheet1-Unnamed_28
Caption: N represents the number of all marker mRNAs, which is 2025. When k < **3**  Supplementary Table 3

Genes (12): BMPR2 BTC CCL7 DEFA3 HLA-DOB IL2RA IL31 JUN LEFTY1 LTB4R2 PAK1 RHOA
Column: 41598_2022_13013_MOESM8_ESM.xlsx-Sheet1-Unnamed_29
Caption: N represents the number of all marker mRNAs, which is 2025. When k < **3**  Supplementary Table 3

Genes (12): BRD8 C3 CARD11 CCL8 CDC42 DEFA1 HLA-DPA1 IL2RB IL32 LEFTY2 MAP2K1 PLAUR
Column: 41598_2022_13013_MOESM8_ESM.xlsx-Sheet1-Unnamed_30
Caption: N represents the number of all marker mRNAs, which is 2025. When k < **3**  Supplementary Table 3

Genes (12): BCL10 C3AR1 C5 CKLF HLA-DPB1 IL2RG IL33 MAP2K2 NODAL PLXNA1 PPP3CA TMSB10
Column: 41598_2022_13013_MOESM8_ESM.xlsx-Sheet1-Unnamed_31
Caption: N represents the number of all marker mRNAs, which is 2025. When k < **3**  Supplementary Table 3

Genes (12): C5AR1 CALCA CMA1 DEFA6 HLA-DQA1 IL31RA IL34 MALT1 MAPK1 PLXNA2 PPP3CB TGFB1
Column: 41598_2022_13013_MOESM8_ESM.xlsx-Sheet1-Unnamed_32
Caption: N represents the number of all marker mRNAs, which is 2025. When k < **3**  Supplementary Table 3

Genes (12): CALCB CALCR CHUK CTSG DEFA5 HLA-DQA2 IL3RA IL4 MAPK3 PLXNA3 PPP3CC TGFB2
Column: 41598_2022_13013_MOESM8_ESM.xlsx-Sheet1-Unnamed_33
Caption: N represents the number of all marker mRNAs, which is 2025. When k < **3**  Supplementary Table 3

Genes (12): CALCRL CAMP CX3CL1 DEFA4 HLA-DQB1 IKBKB IL4R IL5 PLXNA4 PPP3R1 TGFB3 TNF
Column: 41598_2022_13013_MOESM8_ESM.xlsx-Sheet1-Unnamed_34
Caption: N represents the number of all marker mRNAs, which is 2025. When k < **3**  Supplementary Table 3

Genes (11): CAT CCR1 CSF2 CXCL1 HLA-DRA IKBKG IL5RA IL6 LCN2 PLXNB1 PPP3R2
Column: 41598_2022_13013_MOESM8_ESM.xlsx-Sheet1-Unnamed_35
Caption: N represents the number of all marker mRNAs, which is 2025. When k < **3**  Supplementary Table 3

Genes (11): CCK CCR10 CHP2 CXCL10 HLA-DRB1 IFNG IL6R IL6ST LCN1 NFKB1 PLXNB2
Column: 41598_2022_13013_MOESM8_ESM.xlsx-Sheet1-Unnamed_36
Caption: N represents the number of all marker mRNAs, which is 2025. When k < **3**  Supplementary Table 3

Genes (11): CCL1 CCR3 COLEC10 CXCL11 HLA-DRB5 IL7 IL7R NCR2 NFAT5 PLXNB3 RELA
Column: 41598_2022_13013_MOESM8_ESM.xlsx-Sheet1-Unnamed_37
Caption: N represents the number of all marker mRNAs, which is 2025. When k < **3**  Supplementary Table 3

Genes (11): BPI CCL11 CCR4 CXCL12 HLA-E IL9 IL9R NFATC1 NFKBIA PLXNC1 TYROBP
Column: 41598_2022_13013_MOESM8_ESM.xlsx-Sheet1-Unnamed_38
Caption: N represents the number of all marker mRNAs, which is 2025. When k < **3**  Supplementary Table 3

Genes (10): CCL13 CCR5 CXCL13 HLA-F LCK NFATC2 NFKBIB PLXND1 S100A9 TXLNA
Column: 41598_2022_13013_MOESM8_ESM.xlsx-Sheet1-Unnamed_39
Caption: N represents the number of all marker mRNAs, which is 2025. When k < **3**  Supplementary Table 3

Genes (9): CCL14 CCR6 CXCL14 FCGR3A HLA-G NFATC3 NFKBIE PTAFR S100A8
Column: 41598_2022_13013_MOESM8_ESM.xlsx-Sheet1-Unnamed_40
Caption: N represents the number of all marker mRNAs, which is 2025. When k < **3**  Supplementary Table 3

Genes (9): CCL15 CCR7 CD81 CXCL16 DCD FCGR3B MR1 NFATC4 ROBO1
Column: 41598_2022_13013_MOESM8_ESM.xlsx-Sheet1-Unnamed_41
Caption: N represents the number of all marker mRNAs, which is 2025. When k < **3**  Supplementary Table 3

Genes (9): CCL16 CCR8 CD19 CXCL17 HSPA1A LCN6 NCR1 ROBO2 SOS1
Column: 41598_2022_13013_MOESM8_ESM.xlsx-Sheet1-Unnamed_42
Caption: N represents the number of all marker mRNAs, which is 2025. When k < **3**  Supplementary Table 3

Genes (9): CCL17 CCR9 CR2 CXCL2 HSPA1B NCR3 ROBO3 S100A12 SOS2
Column: 41598_2022_13013_MOESM8_ESM.xlsx-Sheet1-Unnamed_43
Caption: N represents the number of all marker mRNAs, which is 2025. When k < **3**  Supplementary Table 3

Genes (9): CCL18 CCRL2 CXCL3 FCER1G HRAS HSPA1L HTN3 PIK3R5 RXFP3
Column: 41598_2022_13013_MOESM8_ESM.xlsx-Sheet1-Unnamed_44
Caption: N represents the number of all marker mRNAs, which is 2025. When k < **3**  Supplementary Table 3

Genes (9): CCL19 CD247 CD40 CXCL5 HSPA2 KRAS LCN8 PIK3R1 XCR1
Column: 41598_2022_13013_MOESM8_ESM.xlsx-Sheet1-Unnamed_45
Caption: N represents the number of all marker mRNAs, which is 2025. When k < **3**  Supplementary Table 3

Genes (8): CCL2 CCR10 CMKLR1 CXCL6 HSPA4 NRAS PIK3R2 ZAP70
Column: 41598_2022_13013_MOESM8_ESM.xlsx-Sheet1-Unnamed_46
Caption: N represents the number of all marker mRNAs, which is 2025. When k < **3**  Supplementary Table 3

Genes (8): CCL20 CELA1 CNTFR CXCL9 FOS HSPA5 PIK3R3 SYK
Column: 41598_2022_13013_MOESM8_ESM.xlsx-Sheet1-Unnamed_47
Caption: N represents the number of all marker mRNAs, which is 2025. When k < **3**  Supplementary Table 3

Genes (8): CCL21 CCN1 CRHR1 DEFB106A HSPA6 JUN LCP2 PIK3CA
Column: 41598_2022_13013_MOESM8_ESM.xlsx-Sheet1-Unnamed_48
Caption: N represents the number of all marker mRNAs, which is 2025. When k < **3**  Supplementary Table 3

Genes (8): CARD11 CCL22 CRHR2 DEFA1 HSPA8 LAT PENK PIK3CB
Column: 41598_2022_13013_MOESM8_ESM.xlsx-Sheet1-Unnamed_49
Caption: N represents the number of all marker mRNAs, which is 2025. When k < **3**  Supplementary Table 3

Genes (8): BCL10 CCL23 CRIM1 DEFA3 HSP90AA1 MMP12 PIK3CD PLCG1
Column: 41598_2022_13013_MOESM8_ESM.xlsx-Sheet1-Unnamed_50
Caption: N represents the number of all marker mRNAs, which is 2025. When k < **3**  Supplementary Table 3

Genes (8): CCL24 CRLF1 DEFA5 HSP90AB1 LEAP2 MALT1 PIK3CG PLCG2
Column: 41598_2022_13013_MOESM8_ESM.xlsx-Sheet1-Unnamed_51
Caption: N represents the number of all marker mRNAs, which is 2025. When k < **3**  Supplementary Table 3

Genes (8): AKT3 CCL25 CHUK CRLF2 DEFB1 ICAM1 SFTPD SH3BP2
Column: 41598_2022_13013_MOESM8_ESM.xlsx-Sheet1-Unnamed_52
Caption: N represents the number of all marker mRNAs, which is 2025. When k < **3**  Supplementary Table 3

Genes (8): AKT1 CCL26 CRLF3 DEFB103A IFNA1 IKBKB LCN9 PIK3CA
Column: 41598_2022_13013_MOESM8_ESM.xlsx-Sheet1-Unnamed_53
Caption: N represents the number of all marker mRNAs, which is 2025. When k < **3**  Supplementary Table 3

Paper: PMC9135727 (part 1 of 2)
